Source: Rummagene, which extracts columns of genes from supplementary tables. Genes are given as human symbols even where the study used another organism, and not in the table's order.

Genes (9): AMFR, ENAH, FOXP3, GAPDH, GNA13, MEMO1, MTA1, NCKAP1, PDCD4
Column: DataSheet_1.docx-2-Annotation
Caption: 3A, B . The same results were observed in the wound healing assay ( **Supplementary Figure 1A, C**)  Click here for additional data file

Paper: PMC8293273
